Paper: PMC10831939
Gene lists read by software from the paper's tables and supplementary files (Rummagene). Names were converted to human gene symbols, whatever the organism studied; row order is not kept.

Column: mmc4.xlsx-Sheet1-Supplemental_table_3_Correlation_between_predictors_and_deep_mutational_scanning_measurements_Related_to_Figure_3_and_Figure_7
Genes (6): BRCA1, HRAS, MSH2, PTEN, TP53, VKORC1
